Paper: PMC10865972
Source: Rummagene, which extracts columns of genes from supplementary tables. Genes are given as human symbols even where the study used another organism, and not in the table's order.

Column: mbio.03144-23-s0005.xlsx-Figure_5C-Unnamed_12; mbio.03144-23-s0005.xlsx-Figure_5C-Unnamed_22; mbio.03144-23-s0006.xlsx-Figure_S12-S13-Unnamed_8
Genes (16): CALCA, CCL2, CCL5, CXCL10, CXCL9, IL10, IL13, IL15, IL17A, IL2, IL3, IL4, IL5, IL7, IL9, VEGFA

Column: mbio.03144-23-s0006.xlsx-Figure_S12-S13-Unnamed_18
Genes (15): CALCA, CCL2, CCL5, CXCL9, IL10, IL13, IL15, IL17A, IL2, IL3, IL4, IL5, IL7, IL9, VEGFA

Column: mbio.03144-23-s0006.xlsx-Figure_S17b-Well
Genes (23): ACKR2, ARHGEF15, ATP5PF, BAG6, C2, C3, C4A, C5, C6, C6orf47, C7, CD80, CLIC1, DIO2, DIO3, F2, F3, F5, F7, GPANK1, MAB21L3, MSH5, PLEKHM1
